Paper: PMC5189996
Source: Rummagene, which extracts columns of genes from supplementary tables. Genes are given as human symbols even where the study used another organism, and not in the table's order.

Column: oncotarget-07-42904-s002.xlsx-对应表-Unnamed_1
Caption: next-generation sequencing. A total of 20,869,470-37,469,842 high-quality reads per sample were determined (Table 1, **Supplementary Table 1**)
Genes (6): SHD, SHPK, SHH, SHF, SHE, SHC1
